Paper: PMC3152542
Source: Rummagene, which extracts columns of genes from supplementary tables. Genes are given as human symbols even where the study used another organism, and not in the table's order.

Column: 1471-2164-12-339-S7.XLS-FAA_GenomicPosition-Associated_Gene_Name
Caption: The ROH in Boxer on CFA 26:3,008,**7**  Additional file 7FAA_long: functional annotation categories are classified either as biological processes (BP) or diseases (DIS). Function annotations that either involve genes laying in the region of homozygosity common in Boxer, English and French bulldogs (orange) or relate to inherited diseases overrepresented in the Boxer (blue) are highlighted. FAA_GenomicPosition: annotated elements in the selective sweep on chromosome 26 and in the syntenic region in the human genome. Whether annotated elements lay in the region of homozygosity in each breed (Boxer and English and French bulldogs) is indicated. Annotated elements significant in the functional annotation analysis are highlighted (orange). InheritedDiseases: inherited diseases reported in Boxer, English and French bulldogs [4]. Of these, those significant in the functional annotation analysis are highlighted (blue)  Click here for file
Genes (81): RSRC2, SLC15A4, POLE, KNTC1, ANAPC7, ZNF664, MLXIP, ARL6IP4, BRI3BP, ATP6V0A2, PIWIL1, DDX55, GLT1D1, CCDC92, TMEM132C, ULK1, RHOF, SBNO1, TMEM132B, ANAPC5, RILPL1, GOLGA3, GPN3, NOC4L, GALNT9, VPS29, SETD1B, VPS37B, EIF2B1, ANKLE2, PGAM5, CLIP1, LRRC43, ABCB9, BCL7A, MORN3, TCTN1, HVCN1, ZCCHC8, DDX51, SNRNP35, HPD, PSMD9, FBRSL1, OGFOD2, MPHOSPH9, RILPL2, CCDC63, STX2, CCDC62, VPS33A, PUS1, B3GNT4, FZD10, ADGRD1, RIMBP2, DENR, RFLNA, ORAI1, CFAP251, CHFR, ZNF577, TMED2, HIP1R, TMEM120B, SCARB1, PPTC7, PITPNM2, RNF34, MTRFR, CAMKK2, DNAH10, SFSWAP, AACS, RAD9B, TUBA1C, DHX37, TCTN2, MMP17, IFT81, CUX2

Column: 1471-2164-12-339-S7.XLS-FAA_GenomicPosition-Human_Ensembl_Gene_ID
Genes (101): HCAR3, P2RX7, LRCOL1, HIP1R, STX2, P2RX2, HCAR1, CCDC62, MLXIP, RAD9B, IFT81, MPHOSPH9, ZNF605, RILPL2, TCTN1, B3GNT4, TMED2, RSRC2, DHX37, HCAR2, CFAP251, MORN3, BCL7A, GLT1D1, GALNT9, SETD1B, POLE, ZNF664, ATP6V0A2, PIWIL1, ENY2, MTRFR, RHOF, CCDC92, CCDC63, VPS29, GOLGA3, ZNF577, TUBA1C, RIMBP2, FZD10, PSMD9, ATP2A2, ZNF26, DENR, ULK1, PPP1CC, ABCB9, VPS33A, DDX51, CAMKK2, AACS, CUX2, PXMP2, TMEM120B, SNRNP35, ZCCHC8, DDX55, ARPC3, HPD, OGFOD2, GPN3, ADGRD1, NCOR2, MMP17, CDK2AP1, ANHX, SLC15A4, RILPL1, EIF2B1, HVCN1, TMEM132D, NOC4L, ARL6IP4, BRI3BP, P2RX4, FBRSL1, DNAH10, RNF34, EP400, ANKLE2, MYL2, SCARB1, PPTC7, CHFR, PITPNM2, KNTC1, SBNO1, SFSWAP, KDM2B, TMEM132C, TMEM132B, PUS1, DIABLO, CLIP1, ANAPC5, TCTN2, ANAPC7, KMT5A, LRRC43, VPS37B

Column: 1471-2164-12-339-S7.XLS-FAA_GenomicPosition-Associated_Gene_Name_1
Genes (101): SFSWAP, DNAH10, GLT1D1, FBRSL1, STX2, CCDC92, RNF34, MORN3, LRRC43, PSMD9, PITPNM2, ANKLE2, MLXIP, SBNO1, RAD9B, KDM2B, TUBA1C, ARPC3, DENR, HIP1R, ADGRD1, EIF2B1, CAMKK2, KMT5A, ANAPC5, GOLGA3, PIWIL1, VPS37B, TMEM132B, NCOR2, FZD10, SETD1B, P2RX7, GPN3, OGFOD2, ZCCHC8, RHOF, DDX55, DDX51, ABCB9, PGAM5, ARL6IP4, TMEM120B, P2RX4, HCAR1, EP400, ATP2A2, DHX37, IFT81, CUX2, SCARB1, RIMBP2, TCTN1, CCDC62, HCAR2, ZNF26, HCAR3, MYL2, ZNF577, POLE, PPTC7, BCL7A, PPP1CC, P2RX2, TMEM132C, HPD, GALNT9, RILPL2, PUS1, ZNF605, TCTN2, ULK1, HVCN1, TMED2, RFLNA, ENY2, CCDC63, SLC15A4, CHFR, CDK2AP1, NOC4L, KNTC1, BRI3BP, CLIP1, VPS29, ORAI1, VPS33A, RILPL1, B3GNT4, TMEM132D, DIABLO, ZNF664, AACS, ANAPC7, MPHOSPH9, MMP17, RSRC2, SNRNP35, MTRFR, ATP6V0A2, CFAP251

Column: 1471-2164-12-339.nxml--Boxer
Caption: The ROH in Boxer on CFA 26:**3**  Dog genes and human orthologs within the selective sweep on CFA 26Dog geneHIP1RQ64F94_CANFAB0FLR1_CANFAAT2A2_CANFAPOLENP_001003069.1CCDC92ATP6V0A2EIF2B1DDX55TMED2
Genes (12): MYL2, POLE, KMT5A, CCDC92, P2RX4, ATP2A2, EIF2B1, ATP6V0A2, P2RX7, HIP1R, DDX55, TMED2

Column: 1471-2164-12-339.nxml--Unnamed_1
Caption: The ROH in Boxer on CFA 26:**3**  Dog genes and human orthologs within the selective sweep on CFA 26Dog geneHIP1RQ64F94_CANFAB0FLR1_CANFAAT2A2_CANFAPOLENP_001003069.1CCDC92ATP6V0A2EIF2B1DDX55TMED2
Genes (7): CCDC92, TMED2, ATP6V0A2, HIP1R, EIF2B1, DDX55, POLE
